Gene lists read by software from the paper's tables and supplementary files (Rummagene). Names were converted to human gene symbols, whatever the organism studied; row order is not kept.

Genes (120): ABL1 ADAM17 ADORA1 ADRA2A AFAP1L2 AGR2 AGT AKT1 ARAP1 AREG ARF4 ARHGEF7 BCAR1 BCAR3 BRAF BTC CBL CBLB CBLC CCDC88A CDC42 CDH13 CEACAM1 CHMP6 CNOT9 DAB2IP DGKD DOK1 DUSP3 EFEMP1 EGF EGFR EPGN EPN1 EPS15 EPS15L1 ERBIN EREG ERRFI1 FASLG FBXW7 FER GAB1 GAREM1 GPER1 GPRC5A GRB2 GRB7 HAP1 HBEGF HGS HIP1 HIP1R IFI6 IQGAP1 ITGA1 KIF16B MMP9 MVB12A MVB12B MVP NCF1 NCK2 NEU3 NEURL1 NUP62 PDE6G PDE6H PDPK1 PIGR PIK3C2A PIK3CA PIK3R1 PLAUR PLCE1 PLCG1 PSEN1 PTK2 PTK2B PTK6 PTPN11 PTPN12 PTPN2 PTPN3 PTPRJ RAB7A RASSF2 REPS2 RHBDF1 RHBDF2 RNF115 RNF126 RPS6KA5 SACK1A SACK1B SH3GL2 SH3KBP1 SHC1 SHC3 SHKBP1 SLC30A10 SNX5 SNX6 SOCS4 SOCS5 SOS1 SOX9 SPRY1 SPRY2 SRC STAM STAM2 TGFA TGFB1 TSG101 VIL1 VPS25 WDR54 ZFYVE28 ZGPAT
Column: 13046_2023_2651_MOESM1_ESM.xlsx-Sup_table_5-Sup_table_5_List_of_genes_included_in_the_EGFR-related_gene_sets
Caption: the gene sets, the included genes, and their annotations is available in Supplementary Tables **5**  Additional file 1: Sup. Table 1. Patient population of the MITO16A/MaNGO-OV2 in the analysis. Sup. Table 2. Association of EGFR membrane expression classified as negative and positive EGFR staining. Sup. Table 3. Multivariate analysis of PFS and OS for patients stratified for negative and positive EGFR staning. Sup. Table 4. Gene sets analyzed by single-sample GSVA in the MITO16A dataset of gene expression. Sup. Table 5. List of genes included in the EGFR-related gene sets. Sup. Table 6. Upstream regulators, included in the EGFR-related gene sets, and therir target genes predicted by IPA. Sup. Table 7. List of genes included in the networks generated by IPA from EGFR-related gene sets

Genes (52): ACP4 AREG ARHGEF7 BTC CBL CBLB CBLC CDC42 CHMP6 DAB2IP DUSP3 EGF EGFR EPGN EPN1 EPS15 EPS15L1 ERBB2 EREG ERRFI1 GPRC5A GRB2 HBEGF HGS ITGA1 LGMN MVP NUP62 PSEN1 PTPN12 PTPN18 PTPN2 PTPN3 PTPRJ RAB7A RNF115 RNF126 SH3GL2 SH3KBP1 SNX5 SNX6 SOCS4 SOCS5 SPRY1 SPRY2 STAM STAM2 TGFA TSG101 VPS25 ZFYVE28 ZGPAT
Column: 13046_2023_2651_MOESM1_ESM.xlsx-Sup_table_5-Unnamed_2

Genes (93): ACP4 ADAM17 ADORA1 ADRA2A AFAP1L2 AGR2 AGT AKT1 ARAP1 AREG ARHGEF7 BCAR3 BTC CBL CBLB CBLC CCDC88A CDC42 CDH13 CEACAM1 CHMP6 CNOT9 DAB2IP DGKD DOK1 DUSP3 EGF EGFR EPGN EPN1 EPS15 EPS15L1 ERBB2 EREG ERRFI1 FASLG FBXW7 FER GPER1 GPRC5A GRB2 HAP1 HBEGF HGS HIP1 HIP1R IFI6 ITGA1 LGMN MMP9 MVB12A MVB12B MVP NCF1 NEU3 NEURL1 NUP62 PDE6G PDE6H PLAUR PSEN1 PTK6 PTPN12 PTPN18 PTPN2 PTPN3 PTPRJ RAB7A RBPJ RHBDF1 RHBDF2 RNF115 RNF126 RTN4 SH3GL2 SH3KBP1 SH3TC2 SHKBP1 SNX5 SNX6 SOCS4 SOCS5 SOS1 SPRY1 SPRY2 STAM STAM2 TGFA TSG101 VPS25 WDR54 ZFYVE28 ZGPAT
Column: 13046_2023_2651_MOESM1_ESM.xlsx-Sup_table_5-Unnamed_4

Genes (46): AKT1 ASCL1 BAG4 BECN1 CAD CBL CFLAR COL1A1 CRIPTO DAB2IP DUSP22 DUSP3 EEF1A1 EGFR ERBB2 ERBB4 ERRFI1 FOXC1 GAREM1 GSTP1 ID1 INPP5K IQGAP1 KNSTRN MAPK1 MAPK3 MARS1 MCM7 MED1 PAX2 PDE8A PDPK1 PLCG1 PPP1R9B PTPN11 PTPN12 SNAI2 SOX9 STAT5B SYAP1 TPR VIL1 ZFP36 ZFP36L1 ZFP36L2 ZPR1
Column: 13046_2023_2651_MOESM1_ESM.xlsx-Sup_table_5-Unnamed_6

Genes (80): ACVR1 ACVR1B ACVR1C ACVR2A ACVR2B ACVRL1 ALK AMHR2 AXL BMPR1A BMPR1B BMPR2 CRIM1 CSF1R DDR1 DDR2 EFEMP1 EFNA3 EFNA4 EFNB3 EGFR ENG EPHA1 EPHA10 EPHA2 EPHA3 EPHA4 EPHA5 EPHA6 EPHA7 EPHA8 EPHB1 EPHB2 EPHB3 EPHB4 EPHB6 ERBB2 ERBB3 ERBB4 FGFR1 FGFR2 FGFR3 FGFR4 FGFRL1 FLT1 FLT3 FLT4 HJV IGF1R IGF2R INSR INSRR KDR KIT LTBP1 LTBP4 LTK MERTK MET MST1R MUSK NRP1 NRP2 NTRK1 NTRK2 NTRK3 PDGFRA PDGFRB PDGFRL RET ROR2 ROS1 SOSTDC1 TEK TGFBR1 TGFBR2 TGFBR3 TGFBR3L TIE1 TYRO3
Column: 13046_2023_2651_MOESM1_ESM.xlsx-Sup_table_5-Unnamed_8

Genes (61): ALK AXL CRIM1 CSF1R DDR1 DDR2 EFEMP1 EFNA3 EFNA4 EFNB3 EGFR EPHA1 EPHA10 EPHA2 EPHA3 EPHA4 EPHA5 EPHA6 EPHA7 EPHA8 EPHB1 EPHB2 EPHB3 EPHB4 EPHB6 ERBB2 ERBB3 ERBB4 FGFR1 FGFR2 FGFR3 FGFR4 FGFRL1 FLT1 FLT3 FLT4 IGF1R IGF2R INSR INSRR KDR KIT LTK MERTK MET MST1R MUSK NRP1 NRP2 NTRK1 NTRK2 NTRK3 PDGFRA PDGFRB PDGFRL RET ROR2 ROS1 TEK TIE1 TYRO3
Column: 13046_2023_2651_MOESM1_ESM.xlsx-Sup_table_5-Unnamed_10

Genes (22): AGT AR BRD2 EGF EGFR EPAS1 ESR1 FGF2 GNA12 HGF IGF1 IL4 KLF4 MYC NANOG NFE2L2 OSM PTP4A1 TCF7L2 TGFB1 TNF TP63
Column: 13046_2023_2651_MOESM1_ESM.xlsx-Sup_Table_6-Sup_Table_6_Upstream_regulators_included_in_the_EGFR-related_gene_sets_and_therir_target_genes_predicted_by_IPA

Genes (22): AGT AR BRD2 EGF EGFR EPAS1 ESR1 FGF2 GNA12 HDAC2 HGF IGF1 IL4 KLF4 MYC NANOG NFE2L2 OSM PTP4A1 TCF7L2 TNF TP63
Column: 13046_2023_Article_2651.nxml--Upstream_Regulator
Caption: enrichment, available within the gsva function of the open source Bioconductor GSVA package (version 1.**4**)  Upstream regulators, included in the EGFR-related gene sets, predicted by IPA. The complete lists of their target genes are reported in Sup Table 6EGF_ResponseaAGTERKTNFOSMARIGF1IL4nicotineTP63EGFRHDAC2EGFR_Singnaling_PathwayaInsulin8-bromo-cAMPGNA12medroxyprogesterone acetateTCF7L2NFE2L2MYCestrogenPTP4A1TRPKaFSHFGF2PDGF BBtretinoinEGFEPAS1KLF4sphingosine-1-phosphateNANOGtopotecanbleomycinZ-LLL-CHOHGFESR1

Paper: PMC10088260
